Paper: PMC11875148
Gene lists read by software from the paper's tables and supplementary files (Rummagene). Names were converted to human gene symbols, whatever the organism studied; row order is not kept.

Column: mmc1.docx-3-Gene_name
Genes (9): ABCG5 ABCG8 CYP7A1 CYP7B1 CYP8B1 GAPDH HMGCR NPC1L1 SREBF2
